Paper: PMC10976824
Gene lists read by software from the paper's tables and supplementary files (Rummagene). Names were converted to human gene symbols, whatever the organism studied; row order is not kept.

Column: 13054_2024_Article_4885.nxml-Table_2-Inflammatory_factors
Genes (14): IFNA1, IL10, IL13, IL15, IL17A, IL18, IL2, IL27, IL34, IL37, IL38, IL4, IL6, ROS1
